Paper: PMC7934477
Gene lists read by software from the paper's tables and supplementary files (Rummagene). Names were converted to human gene symbols, whatever the organism studied; row order is not kept.

Column: 13059_2021_2301_MOESM4_ESM.xlsx-180Q-Table_S4_CV_stats_of_similarly_expressed_genes
Caption: the CV as a complementary approach (Additional file 1: Fig. S5e-f and Additional file **4**)  Additional file 4: Table S3. Variability comparison of similarly expressed genes
Genes (1766): A1BG, AAMDC, AAMP, AASS, AATF, ABCF1, ABCF3, ABHD16A, ABITRAM, ABL1, ABL2, ACAA2, ACAD9, ACADM, ACAT1, ACBD6, ACD, ACO2, ACOT8, ACP2, ACTR10, ACTR1A, ACTR3, ACTR8, ADA2, ADAM17, ADAM19, ADAT1, ADH5, ADNP, ADPGK, ADRM1, ADSS2, AFAP1, AFF4, AGPAT1, AHCY, AIMP1, AK1, AK2, AK6, AKAP9, AKIRIN2, ALAS1, ALDH18A1, ALDH1B1, ALDH6A1, ALDH7A1, ALG1, ALG2, ALG3, ALG8, ALKBH5, ALKBH7, AMZ2, ANAPC13, ANAPC16, ANAPC5, ANKLE2, ANKRD10, ANKRD11, ANKRD17, ANKRD36, ANKZF1, ANP32B, ANXA1, ANXA11, ANXA2, ANXA4, ANXA7, AP2B1, AP2S1, AP3D1, AP3S1, AP3S2, AP4M1, AP5Z1, APBB1, APBB2, APEH, APEX1, APMAP, APOO, APP, APRT, AREL1, ARF3, ARF4, ARF6, ARFIP1, ARG2, ARGLU1, ARHGDIB, ARHGEF2, ARID3B, ARID4B, ARL1, ARL16, ARL4C, ARL6IP1, ARL6IP4, ARL6IP5, ARMC1, ARPC1B, ARPC2, ARPC3, ARPC5, ARPP19, ASAP3, ASB3, ASB6, ASCC2, ASXL1, ATF3, ATF4, ATF6, ATG101, ATG12, ATG3, ATG4B, ATOSB, ATP13A2, ATP2B4, ATP2C1, ATP5F1C, ATP5IF1, ATP5MC1, ATP5ME, ATP5MJ, ATP5MK, ATP5PB, ATP5PD, ATP6V0A1, ATP6V0B, ATP6V0E1, ATP6V1C1, ATP6V1E1, ATP6V1F, ATP6V1G1, ATXN10, AUP1, AURKAIP1, AZI2, B4GALT3, B4GALT4, B4GAT1, BABAM2, BAG4, BAG6, BAK1, BANF1, BAZ1B, BBS7, BCAP29, BCAR1, BCAS2, BCCIP, BCL10, BCL2L2-PABPN1, BDP1, BET1, BEX3, BID, BLOC1S2, BLOC1S6, BLVRA, BNIP2, BRAT1, BRCC3, BRD3, BRD8, BRF2, BRK1, BROX, BTF3L4, BTN2A1, BUD31, BZW1, C11orf58, C11orf98, C14orf119, C14orf132, C17orf75, C19orf25, C19orf53, C1QBP, C1orf122, C1orf198, C1orf52, C1orf54, C2orf68, C6orf89, C8orf33, C8orf76, CACUL1, CACYBP, CAD, CADM1, CALD1, CALM1, CALM2, CALM3, CAMK2D, CAMLG, CAPN1, CAPN2, CAPNS1, CAPZA2, CAPZB, CASP3, CASP6, CAV1, CBX1, CBX6, CCAR1, CCDC107, CCDC12, CCDC124, CCDC174, CCDC25, CCDC28B, CCDC32, CCDC43, CCDC82, CCDC90B, CCNC, CCND3, CCNI, CCT2, CCT3, CCT4, CCT5, CCT6A, CCT7, CD320, CD44, CD58, CD59, CD63, CD81, CD82, CDC123, CDC16, CDC26, CDC37, CDC42EP4, CDC5L, CDK16, CDK2AP1, CDK7, CDKAL1, CDR2L, CDS2, CDV3, CELF1, CENPT, CEP170, CEP57, CEP89, CERS5, CFAP298, CFL1, CFL2, CGRRF1, CHCHD1, CHCHD6, CHD7, CHFR, CHIC2, CHID1, CHLSN, CHMP1A, CHMP2A, CHMP3, CHMP4A, CHMP5, CHTOP, CIAO1, CIAO2B, CIAO3, CIAPIN1, CIB1, CINP, CIRSR, CISD1, CISD2, CLIC1, CLK3, CLN8, CLNS1A, CLPP, CLU, CMC1, CMC2, CMTM3, CNDP2, CNIH1, CNIH3, CNN2, CNN3, CNOT2, CNOT8, CNPPD1, CNPY2, CNTNAP2, COA1, COA5, COG2, COIL, COL6A1, COLGALT1, COMMD10, COMMD3, COMMD6, COMMD9, COPS3, COPS4, COPS6, COQ5, COQ9, CORO1C, COX14, COX17, COX5B, COX6A1, COX6B1, COX7A2L, COX7B, COX7C, COXFA4, CPNE3, CPSF6, CRK, CRNKL1, CRTAP, CRYZ, CSNK1E, CSNK2A1, CSNK2B, CSRNP2, CTBP1, CTNNB1, CTNNBL1, CTSD, CTU2, CUEDC2, CUL1, CUL7, CWF19L1, CXADR, CXXC5, CYB5D2, CYP51A1, CYRIB, CYSTM1, CZIB, DAD1, DARS1, DAXX, DCAF13, DCHS1, DCP1A, DCPH1, DCTN1, DCTN2, DCTN5, DCTN6, DCUN1D4, DCUN1D5, DDAH2, DDX1, DDX17, DDX18, DDX21, DDX23, DDX27, DDX39B, DDX42, DDX47, DDX50, DDX56, DDX6, DEGS1, DENND10, DERL1, DFFA, DGCR6L, DGKA, DGUOK, DHDDS, DHRS4, DHRS4L2, DHX15, DHX30, DLGAP4, DMAC1, DMAC2, DMAP1, DNAJA1, DNAJA3, DNAJB6, DNAJC1, DNAJC2, DNAJC7, DNAL4, DNM1L, DOCK1, DOLPP1, DPAGT1, DPCD, DPH3, DPH5, DPM2, DPP3, DPP8, DPY30, DPYSL2, DPYSL3, DRAM2, DRG1, DSG2, DSTN, DTD1, DTWD1, DUSP1, DUSP11, DUSP14, DUSP22, DYNC1LI1, DYNLL1, DYNLT1, E4F1, ECE1, ECHS1, ECM1, ECPAS, EDEM2, EEF1A1, EEF1AKMT2, EEF1B2, EEF1D, EEF1E1, EEF1G, EFHC1, EFNA4, EFTUD2, EGLN2, EHMT2, EI24, EIF1AY, EIF1B, EIF2AK1, EIF2AK2, EIF2AK4, EIF2B2, EIF2B3, EIF2B4, EIF3C, EIF3F, EIF3H, EIF3M, EIF4A1, EIF4A3, EIF4E, EIF4EBP1, EIF4G1, EIF4H, EIF5, EIF6, EIPR1, ELAC2, ELAVL1, ELOA, ELOC, ELOVL5, ELP3, ELP5, EMC2, EMC3, EMC4, EMC6, ENAH, ENO2, ENSA, ENTPD6, EPHA2, EPHB4, ERAL1, ERCC1, ERGIC1, ERGIC2, ERI1, ERLIN1, ERP29, ESD, ESF1, ETFA, ETFB, EXD2, EXOC4, EXOSC1, EXOSC10, EXOSC6, EXOSC8, EXT1, EXTL2, EXTL3, FADS1, FAHD1, FAM162A, FAM171A1, FAM177A1, FAM229B, FAM234A, FAM50A, FAR1, FARP1, FASTK, FASTKD2, FBLIM1, FBXL12, FBXL15, FBXO3, FBXW5, FEZ1, FGFR1OP2, FH, FHL2, FIS1, FKBP2, FLAD1, FLII, FLNC, FLOT2, FNBP1L, FOXK1, FTL, FUBP1, FURIN, FYRD1, G3BP1, GAA, GABARAPL2, GABPB1, GADD45B, GALE, GALNT1, GALT, GAMT, GAPDH, GAPVD1, GART, GATAD2A, GATD1, GATD3, GDAP2, GDE1, GDI1, GDI2, GEMIN7, GEMIN8, GFOD2, GFUS, GINM1, GIPC1, GLO1, GLRX, GLRX2, GLRX3, GLT8D1, GLTP, GLUL, GM2A, GMPPA, GMPS, GNAI3, GNAS, GNB1, GNB4, GNG11, GNG5, GNL1, GNL2, GOLGA3, GORASP1, GOSR1, GOSR2, GOT2, GPAA1, GPATCH4, GPC4, GPS1, GPX1, GPX4, GRAMD1A, GRHPR, GRPEL1, GRWD1, GSKIP, GSN, GSS, GSTP1, GTF2A2, GTF2B, GTF2F1, GTF2H2C, GTF2H3, GTF3C6, GTPBP8, GYG2, GYPC, H3-3A, H3-3B, HACD3, HAGH, HAUS1, HAUS2, HAX1, HCCS, HCFC1R1, HDAC1, HDAC2, HDAC3, HDAC8, HDDC2, HDIP1, HEBP1, HEMK1, HGS, HIBCH, HIGD1A, HIKESHI, HINT1, HLA-C, HM13, HMBS, HMGA2, HMGCL, HMGN1, HNRNPA1L2, HNRNPC, HNRNPF, HNRNPK, HNRNPR, HNRNPU, HNRNPUL1, HPF1, HPS4, HSBP1, HSD17B11, HSD17B14, HSD17B7, HSDL2, HSP90AB1, HSPA8, HSPBP1, HSPD1, HSPE1, HUS1, IDH3A, IDH3B, IER3IP1, IFNGR1, IFT22, IFT38, IFT43, IFT57, IGF2BP1, IGFBP2, IK, ILF3, ILK, IMMT, IMPDH2, INF2, INPP5F, INPPL1, INTS1, INTS12, INTS14, IPO7, IQGAP1, ISCA2, ISCU, ISY1, ITM2C, ITPRID2, IVD, JAGN1, JMJD1C, KANSL2, KARS1, KAT5, KATNA1, KATNB1, KATNBL1, KCTD10, KDM1A, KEAP1, KGD4, KIF2A, KIF3C, KIF5B, KIFAP3, KIN, KIRREL1, KLHL12, KLHL18, KMT2A, KPNA3, KPNB1, KRT19, KRTCAP2, KXD1, L1CAM, LAMTOR2, LAMTOR4, LAPTM4A, LARP7, LAS1L, LBH, LCTL, LDAF1, LDAH, LDOC1, LEPROT, LETM1, LGMN, LMAN2, LMBR1L, LMF1, LMF2, LMNA, LONP1, LOXL3, LRIG1, LRP1, LRP10, LRRC57, LRRC59, LRRC8A, LRRFIP2, LSM10, LTA4H, LTAP1, LUC7L, LYPLA1, LYRM2, LYRM4, M6PR, MACROH2A1, MAD2L1BP, MAF1, MAGEH1, MAGOH, MAN1B1, MAN2A1, MAP1S, MAP2K2, MAP3K13, MAP4, MAPK1IP1L, MARCHF6, MAT2A, MBIP, MBOAT7, MCRIP1, MCTS1, MDH1, MDH2, MDK, MDM4, MECR, MED10, MED15, MED16, MED17, MED27, MED4, MED7, MED8, MEMO1, MESD, METAP2, METTL17, METTL22, METTL23, METTL26, METTL2B, METTL6, MFAP1, MFF, MGST1, MICOS13, MIER1, MIIP, MINDY3, MINPP1, MLF1, MLF2, MLLT11, MLST8, MLX, MMADHC, MMS19, MNAT1, MOB1A, MOB3A, MORF4L2, MPG, MPHOSPH6, MPI, MPV17, MPZL1, MRFAP1, MRFAP1L1, MRPL1, MRPL10, MRPL13, MRPL17, MRPL18, MRPL19, MRPL21, MRPL24, MRPL27, MRPL28, MRPL3, MRPL32, MRPL34, MRPL36, MRPL39, MRPL4, MRPL44, MRPL45, MRPL47, MRPL49, MRPL51, MRPL55, MRPL57, MRPL58, MRPL9, MRPS10, MRPS11, MRPS12, MRPS17, MRPS18A, MRPS18B, MRPS2, MRPS22, MRPS23, MRPS24, MRPS28, MRPS33, MRPS34, MRPS35, MRPS5, MRPS9, MRTFA, MSL3, MSMO1, MTAP, MTCH1, MTERF4, MTF2, MTHFD1, MTMR14, MTRF1L, MTX1, MTX2, MUL1, MYBBP1A, MYG1, MYH10, MYL12A, MYL6, MZT2B, N4BP2L2, NAA10, NAA15, NAA20, NABP1, NABP2, NACA, NAE1, NANOG, NAP1L1, NAP1L4, NAPA, NARF, NBDY, NCBP2AS2, NCK2, NCOR1, NDEL1, NDRG1, NDUFA1, NDUFA10, NDUFA11, NDUFA13, NDUFA5, NDUFA7, NDUFA8, NDUFA9, NDUFAB1, NDUFAF1, NDUFAF2, NDUFB10, NDUFB2, NDUFB3, NDUFB4, NDUFB5, NDUFB9, NDUFC1, NDUFC2, NDUFS1, NDUFS3, NDUFS4, NDUFS5, NDUFS7, NDUFV2, NDUFV3, NECAP2, NEDD4L, NEDD8, NEDD9, NEIL2, NEMF, NEU1, NFE2L2, NFU1, NFYC, NGRN, NIP7, NIT2, NKAP, NKAPD1, NKIRAS2, NLE1, NME1, NME6, NOA1, NOB1, NOL10, NOL9, NOMO2, NONO, NOP2, NOP56, NOP58, NOPCHAP1, NOSIP, NPIPA1, NRBP2, NRSN2, NSFL1C, NSL1, NSMCE1, NSRP1, NT5C, NT5C2, NT5E, NTMT1, NUAK2, NUBP1, NUBP2, NUCB2, NUCLEOLIN, NUDCD2, NUDT22, NUDT5, NUDT9, NUMA1, NUP188, NUP88, NUP98, OAZ2, OCIAD1, ODC1, ODF2, ODF2L, OGT, OLFML2A, ORAI2, ORMDL1, OSBPL3, OSBPL6, OST4, OSTF1, OTUB1, OXA1L, PA2G4, PAAF1, PABPC4, PAF1, PAFAH1B2, PAK1IP1, PALLD, PALM2AKAP2, PAM16, PAPSS1, PARK7, PARL, PARN, PARP1, PARVA, PAXX, PBDC1, PCBD2, PCBP1, PCBP2, PCCB, PCNP, PCNX4, PCYT1A, PDAP1, PDCD10, PDCD2, PDCD6, PDCL3, PDHA1, PDHB, PDIA4, PDLIM2, PDLIM4, PDLIM5, PDLIM7, PDRG1, PDXDC1, PDZD11, PEF1, PEPD, PERP, PET100, PET117, PFDN2, PFDN5, PFKFB3, PFKL, PFKM, PFN1, PFN2, PGAM1, PGAM4, PGLS, PGRMC1, PHAX, PHB1, PHB2, PHC2, PHF12, PHKG2, PHLDA1, PHLDA3, PHLDB1, PHPT1, PICALM, PIGF, PIGK, PIGY, PIH1D1, PINX1, PISD, PJA1, PKN1, PLA2G12A, PLA2G15, PLCD3, PLEC, PLEKHG2, PLIN3, PLOD3, PLPBP, PLXNA1, PMM1, PMPCA, PMVK, PNKD, PNMA1, PNN, PNO1, PNRC2, POGK, POGLUT1, POLB, POLDIP3, POLR1F, POLR1H, POLR2E, POLR2G, POLR2H, POLR2J, POLR2J3, POLR3A, POLR3C, POLR3E, POM121, POM121C, POMK, POMP, PON2, POP4, POP5, PPA2, PPCS, PPFIBP1, PPHLN1, PPIE, PPIG, PPIL4, PPME1, PPOX, PPP1CB, PPP1R10, PPP1R14B, PPP2R1B, PPP2R3C, PPP2R5D, PPP3CA, PPP6C, PPP6R2, PPT1, PPWD1, PQBP1, PRDX2, PRDX3, PRICKLE2, PRKAG1, PRKDC, PRMT1, PRMT2, PRMT7, PRPF3, PRPF4, PRPF40A, PRPF8, PRPSAP1, PRR14L, PRRC2C, PSENEN, PSMA1, PSMA2, PSMA3, PSMA5, PSMA6, PSMB10, PSMB2, PSMB4, PSMB5, PSMB6, PSMB7, PSMC1, PSMC3, PSMC4, PSMC5, PSMD1, PSMD12, PSMD13, PSMD14, PSMD4, PSMD6, PSMD7, PSMD8, PSMD9, PSMG2, PSMG3, PSPH, PTPN12, PTPN2, PTPRS, PTPRU, PTTG1IP, PUM1, PWP1, PYURF, QPRT, R3HDM2, RAB11A, RAB11B, RAB1A, RAB24, RAB34, RAB4A, RAB4B, RAB5A, RAB8A, RAB9A, RABAC1, RABGEF1, RABGGTB, RABIF, RACK1, RAD51C, RAF1, RALA, RALB, RALBP1, RAN, RANGRF, RAP1B, RAP1GDS1, RARS1, RARS2, RASA3, RBBP7, RBBP8, RBCK1, RBFOX2, RBIS, RBM10, RBM12, RBM15B, RBM18, RBM25, RBM27, RBM28, RBM3, RBM39, RBM42, RBM5, RBMX2, RBPJ, RC3H1, RCL1, REEP5, RER1, REXO2, RFK, RFX5, RHBDD2, RHBDD3, RHNO1, RHOA, RHOC, RHOG, RIMKLB, RINT1, RMND1, RNASEH1, RNF121, RNF130, RNF14, RNF141, RNF181, RNF2, RNF20, RNF216, RNF24, RNF34, RNF4, RNF5, RNF7, RNF8, RNPEP, ROCK1, RPA1, RPAIN, RPAP1, RPAP3, RPF1, RPL10, RPL10A, RPL11, RPL13, RPL13A, RPL14, RPL15, RPL17, RPL18A, RPL19, RPL21, RPL23A, RPL24, RPL26, RPL27, RPL27A, RPL29, RPL3, RPL31, RPL35A, RPL36, RPL36A, RPL37A, RPL38, RPL4, RPL41, RPL6, RPL7, RPL8, RPL9, RPLP1, RPLP2, RPN1, RPP14, RPS11, RPS12, RPS13, RPS14, RPS15, RPS15A, RPS16, RPS18, RPS19, RPS19BP1, RPS2, RPS20, RPS24, RPS25, RPS26, RPS27A, RPS28, RPS3, RPS3A, RPS4X, RPS5, RPS6, RPS6KA2, RPS6KB2, RPS7, RPS8, RPS9, RPSA, RRBP1, RRP1B, RSL24D1, RSRC2, RSU1, RTCA, RTCB, RTF1, RTF2, RTN4, RUVBL1, RWDD1, S100A11, SAAL1, SAMM50, SAP18, SAR1B, SAT2, SBDS, SBNO1, SC5D, SCD, SCD5, SCNM1, SCO2, SCOC, SCP2, SCPEP1, SCRN2, SDAD1, SDC3, SDC4, SDCBP, SDHA, SDHAF2, SDHB, SEC11C, SEC13, SEC61A2, SEC61B, SEC61G, SECISBP2, SELENOF, SELENOH, SELENOS, SELENOT, SEPTIN10, SEPTIN11, SERBP1, SERF2, SERP1, SERPING1, SETMAR, SF1, SF3A1, SF3B5, SF3B6, SFXN1, SGCB, SGCE, SGPL1, SGSM3, SGTA, SH3BGRL, SH3BGRL3, SH3KBP1, SHISA9, SHKBP1, SHMT2, SIKE1, SIRAL1, SIRT2, SKP1, SKP2, SLC12A4, SLC25A3, SLC25A4, SLC31A1, SLC35A1, SLC35B1, SLC35B2, SLC35E2B, SLC35F6, SLC39A10, SLC66A1, SLTM, SMARCA4, SMARCAL1, SMC3, SMG5, SMG7, SMIM14, SMIM20, SMIM26, SMIM30, SMIM7, SMNDC1, SMUG1, SNAI2, SNAPC1, SNAPIN, SNRNP40, SNRPA, SNRPB, SNRPB2, SNU13, SNUPN, SNX17, SNX24, SNX3, SNX6, SOCS4, SOD1, SORBS2, SPAG16, SPAG7, SPART, SPCS1, SPCS2, SPDYE5, SPECC1, SPP1, SPRYD7, SPSB3, SRD5A1, SREBF2, SRFBP1, SRGAP1, SRP19, SRP54, SRP9, SRPRB, SRPX, SRRM2, SRSF1, SRSF10, SRSF4, SRSF9, SS18, SSB, SSBP1, SSRP1, ST13, STAM2, STAT2, STAT3, STEAP3, STEEP1, STIP1, STK10, STK17B, STK25, STOML2, STON2, STRIP1, STRN3, STX10, STX18, SUCLG1, SUDS3, SUGT1, SUMF1, SUMF2, SUMO1, SUMO3, SUPT3H, SUPT4H1, SUPT5H, SURF4, SVBP, SWI5, SYAP1, SYMPK, SYNCRIP, SYPL1, TACC1, TAF1D, TAF6, TAF9, TALDO1, TANGO2, TANK, TARBP2, TATDN3, TBC1D7, TBC1D9B, TBCA, TBCC, TBCD, TBCE, TBL3, TBPL1, TCEAL8, TCEAL9, TCF25, TCTA, TDP2, TEAD3, TECR, TENM3, TEX10, TFB1M, TFB2M, TFPI, TGFB1I1, TGIF1, THAP4, THAP5, THG1L, THOC5, THOC6, THRAP3, THUMPD3, THY1, THYN1, TIGAR, TIMCC, TIMM13, TIMM17A, TIMM21, TIMM44, TIMM8B, TIMMDC1, TM2D2, TM7SF2, TMA7, TMCO1, TMED1, TMEM109, TMEM123, TMEM126A, TMEM141, TMEM14A, TMEM14C, TMEM179B, TMEM18, TMEM183A, TMEM205, TMEM212, TMEM219, TMEM223, TMEM242, TMEM258, TMEM33, TMEM35B, TMEM41A, TMEM43, TMEM50B, TMEM68, TMEM70, TMEM87A, TMEM94, TMEM9B, TMOD3, TMSB10, TMX2, TNFAIP1, TNPO3, TOB1, TOMM5, TOMM7, TOR1A, TOR1AIP2, TP53, TP53BP1, TP53I3, TPD52L2, TPI1, TPM4, TPR, TRAF7, TRAK1, TRAP1, TRAPPC2B, TRAPPC2L, TRAPPC3, TRAPPC4, TRAPPC5, TRAPPC6B, TRIAP1, TRIB2, TRIOBP, TRIP4, TRMT10C, TRMT112, TRMT61B, TRMU, TRPT1, TRUB2, TSEN15, TSFM, TSLIG3A, TSPAN14, TSPAN3, TSPAN31, TSR1, TSR2, TTC1, TTC19, TTC27, TTC5, TTC9C, TTF1, TTLL1, TTLL5, TUBGCP2, TUFM, TULP3, TUSC2, TVP23C, TWF2, TXLNA, TXNDC12, TXNDC15, TXNL1, UBA52, UBAC2, UBB, UBE2A, UBE2B, UBE2D2, UBE2E2, UBE2E3, UBE2G2, UBE2I, UBE2K, UBE2L6, UBE2N, UBE2R2, UBE2V1, UBE2W, UBE3B, UBFD1, UBIAD1, UBL5, UBR2, UBXN1, UBXN2B, UCK2, UFC1, UFD1, UFSP2, UNC45A, UNC50, UNG, UPF3B, UPK3BL1, UPP1, UQCC3, UQCR10, UQCR11, UQCRC2, UQCRFS1, UQCRQ, UROD, USP10, USP33, USP4, USP54, UTP14A, UTP6, UXS1, VAMP7, VARS1, VAV2, VCF1, VDAC2, VEZT, VKORC1, VMA22, VMP1, VPS26A, VPS28, VPS35, VPS53, VTI1B, WASF2, WASHC2C, WASHC3, WBP1, WBP1L, WDFY2, WDR33, WDR41, WDR46, WDR55, WDR6, WDR73, WDR83OS, WFS1, WIPI1, WSB2, WTAP, XPNPEP1, XPO1, XRCC1, XRCC5, XRCC6, XRRA1, YARS2, YBX1, YEATS2, YIF1A, YIPF2, YIPF6, YLPM1, YTHDF1, YTHDF2, YWHAQ, YY1AP1, ZBTB17, ZC3H13, ZC3H14, ZC3H15, ZCCHC17, ZCRB1, ZDHHC12, ZDHHC9, ZFAND2A, ZFAND5, ZFAND6, ZFTRAF1, ZFYVE21, ZGPAT, ZKSCAN3, ZMAT5, ZMIZ1, ZNF124, ZNF207, ZNF217, ZNF274, ZNF3, ZNF410, ZNF460, ZNF462, ZNF574, ZNF587, ZNF622, ZNF627, ZNF655, ZNF706, ZNF770, ZNG1E, ZNHIT1, ZWILCH

Column: 13059_2021_2301_MOESM4_ESM.xlsx-ASD-Table_S4_CV_stats_of_similarly_expressed_genes
Caption: the CV as a complementary approach (Additional file 1: Fig. S5e-f and Additional file **4**)  Additional file 4: Table S3. Variability comparison of similarly expressed genes
Genes (715): AAMP, AARSD1, ABCF3, ABHD11, ABHD16A, ACACA, ACAD9, ACBD6, ACO2, ACOT9, ACTB, ACTR10, ACTR1A, ADI1, ADIPOR1, ADK, ADPRS, ADSS2, AEBP2, AFMID, AKIP1, AKIRIN1, AKR1A1, ALDH9A1, ANAPC13, ANO10, AP5M1, APEH, APLP2, APOO, APPL2, ARFRP1, ARID2, ARIH2, ARL16, ARL6IP1, ARMC8, ARPC3, ARSD, ASF1A, ASL, ATF4, ATG13, ATIC, ATP2C1, ATP5IF1, ATP5MC3, ATP5MF, ATP5MG, ATP5MJ, ATP5PB, ATP5PO, ATXN10, ATXN2, AUP1, AZI2, B4GALT4, BABAM1, BABAM2, BAG4, BAG6, BCAP31, BET1L, BLOC1S2, BNIP2, BRD3, BTBD10, BTF3L4, BUD23, BUD31, C11orf24, C11orf58, C19orf53, C1QBP, C9orf78, CALCOCO1, CALM2, CALM3, CALU, CAMTA1, CAP1, CAST, CBY1, CCDC167, CCDC25, CCDC90B, CCNL1, CD2BP2, CD320, CDC26, CDC42, CDC42SE2, CDC5L, CDK7, CEP170, CEP68, CEP95, CFAP20, CHFR, CHLSN, CHP1, CIAO2A, CLNS1A, CMC2, CNIH1, CNN3, CNOT1, CNOT8, CNPY2, COA3, COA4, COA6, COG4, COMMD7, COPA, COPB1, COPB2, COPG1, COX14, COX7A2, COX7A2L, CPSF2, CRKL, CSNK1A1, CTNNA1, CTSL, CUTA, CWC22, CYB5B, CYBC1, CYFIP1, CZIB, DAP3, DAPK1, DCAF12, DCAF8, DDOST, DDX24, DDX42, DEF8, DGCR8, DGUOK, DHX38, DIS3, DIS3L, DMAP1, DMTF1, DNAJA2, DNAJB6, DNAJC19, DPF2, DPH7, DPM2, DPP3, DPYSL2, DR1, DTD1, DUSP3, DYM, DYNC1I2, DZIP3, EDF1, EHD1, EIF1, EIF1AX, EIF1B, EIF2A, EIF2B2, EIF3D, EIF4G2, ELOC, ELOF1, ELP5, EMC2, EMC4, ENDOD1, EPN2, ERG28, ERH, ERICH1, ETV5, EXT2, FAM217B, FAM222B, FAR1, FARSA, FASTKD2, FAT1, FBXL5, FBXO7, FBXW11, FDPS, FIP1L1, FLII, FLOT2, FNBP1L, FRG1, FRMD8, FXYD6, FYTTD1, GABARAPL1, GATD3, GDAP2, GFM2, GFPT1, GGPS1, GIT2, GLB1, GLO1, GLT8D1, GNAS, GNB4, GNG11, GNPAT, GNS, GOLGA8A, GPN1, GRB2, GRHPR, GRIPAP1, GRN, GRPEL1, GSN, GSS, GTF2H3, GTF3A, GTF3C6, H3-3A, H3-3B, HARS1, HAT1, HBS1L, HDGF, HINT2, HMOX2, HNRNPA0, HNRNPK, HP1BP3, HSD17B10, HSPA13, HUWE1, IER3IP1, IFT22, IFT25, IGBP1, IK, INIP, INO80C, INTS14, INTS4, IP6K2, IPO7, IPO9, IQCB1, IRF2BP2, ITFG2, JADE1, JAGN1, KAT7, KDM3A, KIAA1191, KIF3B, KLF6, KLHL7, KPNA3, KXD1, LAPTM4B, LARP7, LCMT1, LDHA, LEO1, LITAF, LLPH, LMAN1, LMNA, LOC389831, LRCH3, LRP1, LRRC41, LRRC8A, LRRFIP1, LUC7L2, LUC7L3, MAGED1, MALSU1, MANF, MAPK1IP1L, MCRIP1, MDH1, MDK, MEA1, MED27, MESD, METTL2A, MFAP2, MFF, MGAT2, MGST3, MICAL1, MIEN1, MLST8, MLX, MOB3A, MOCS2, MORC3, MORF4L1, MOV10, MPDU1, MPHOSPH10, MPI, MPST, MRFAP1L1, MRPL14, MRPL15, MRPL17, MRPL18, MRPL20, MRPL27, MRPL34, MRPL37, MRPL4, MRPL44, MRPL47, MRPS18C, MRPS21, MRPS34, MRPS6, MSRB3, MTIF3, MYDGF, MYL9, NAA10, NAA60, NAGK, NAP1L4, NARF, NBN, NCBP2AS2, NCOA4, NDUFA11, NDUFA3, NDUFA8, NDUFAB1, NDUFB11, NDUFB2, NDUFB4, NDUFB6, NDUFB8, NDUFC1, NDUFS2, NDUFS3, NDUFS5, NDUFS8, NDUFV2, NECAP2, NEDD1, NEDD8, NEMF, NFU1, NGDN, NGLY1, NIT1, NKIRAS2, NME6, NOTCH2, NPC1, NPRL2, NRBF2, NSDHL, NSF, NSRP1, NT5DC3, NUBP2, NUDT16L1, NUDT9, NUMA1, OAZ1, OGA, OLA1, ORC4, P4HA1, PACSIN2, PAIP2, PAK1IP1, PARN, PARP4, PARVA, PAXX, PBDC1, PCCA, PCED1A, PCGF3, PCSK7, PCYOX1, PDCD6, PDHB, PDIA4, PDK3, PDLIM2, PDXDC1, PEF1, PET100, PGLS, PGM1, PHF14, PIH1D1, PIN1, PIP5K1A, PITPNB, PLCD1, PLEKHB2, PLOD3, PLSCR3, PLXNB2, PLXND1, PMF1, PMPCB, PNISR, POC1B, POLDIP2, POLR2F, POLR2J, POMP, POR, PPA1, PPIA, PPIL2, PPME1, PPP1R12A, PPP1R15A, PPP2CA, PPP4R1, PPP6R2, PPP6R3, PPT1, PPWD1, PRCC, PRKAR1A, PRKRIP1, PRNP, PROS1, PRP4K, PRPF38A, PRPF39, PRR11, PSIP1, PSMA1, PSMA3, PSMA4, PSMA7, PSMB1, PSMB7, PSMD4, PSMG2, PTBP2, PTCHD4, PTRHD1, PUM1, PYGB, R3HDM1, RAB10, RAB11A, RAB1A, RAB5C, RAB8A, RABGGTB, RABL2B, RAF1, RALB, RALY, RAMAC, RANBP3, RANGRF, RAP1B, RBFOX2, RBM25, RBM3, RBM34, RBM39, RBM42, RBMS2, RBX1, RETREG3, REX1BD, RFX5, RGS3, RHEB, RHOG, RHOT2, RIF1, RNF10, RNF114, RNF138, RNF170, RNF181, RNF7, RPAP2, RPL11, RPL12, RPL13A, RPL15, RPL17, RPL24, RPL26, RPL27, RPL3, RPL30, RPL31, RPL34, RPL35A, RPL36, RPL38, RPL39, RPL7A, RPL7L1, RPL9, RPS11, RPS13, RPS14, RPS15, RPS18, RPS27A, RPS29, RPS6, RPS7, RTCA, RTKN, RWDD1, RWDD4, S100A16, S100PBP, SAP18, SAR1A, SAT1, SCAF4, SCAND1, SCPEP1, SCYL1, SCYL2, SDCBP, SDF2, SDHA, SDHC, SDSL, SEC23A, SEH1L, SEPTIN6, SERF2, SERINC3, SETDB1, SETMAR, SF1, SF3B1, SKA2, SKIC2, SKIC8, SLC16A1, SLC29A1, SLC30A9, SLC35F6, SLC39A1, SLC50A1, SLTM, SMIM19, SMIM20, SMIM26, SMNDC1, SMU1, SNAP23, SNX14, SNX6, SOD1, SON, SORD, SPCS3, SPTLC1, SRGAP1, SRGAP2, SRP54, SRP72, SRPRA, SRPRB, SRRM2, SRSF5, SSBP1, SSNA1, SSR2, STAM, STAT1, STAU2, STX18, STX7, STX8, STXBP1, SUB1, SUCLA2, SUCLG2, SUGP1, SULF2, SUN1, SURF4, SVBP, SWAP70, SYNCRIP, SYPL1, TAF1D, TBC1D7, TBCA, TBCB, TBCC, TBCCD1, TCTN3, TFG, TFIP11, THOC7, THUMPD1, TIGAR, TLE3, TM9SF2, TMA7, TMED10, TMEM106C, TMEM115, TMEM126A, TMEM126B, TMEM14B, TMEM167A, TMEM184C, TMEM219, TMEM254, TMEM258, TMEM39B, TMOD3, TMSB10, TNPO1, TNPO3, TP53BP1, TPR, TPT1, TRA2A, TRAFD1, TRAPPC2L, TRAPPC3, TRAPPC4, TRIM32, TRIM5, TSC22D1, TSEN15, TSLIG1, TSN, TSNAX, TSPAN14, TUBGCP2, TUBGCP4, TWF1, TXN2, TXNDC12, TXNL1, TXNL4A, UBA3, UBB, UBE2G2, UBE2K, UBIAD1, UBL5, UBLCP1, UCKL1, UFC1, UFD1, UNC45A, UPK3BL1, UQCC2, UQCRC2, USP15, USP3, USP33, UTP11, UXT, VAPB, VDAC1, VDAC2, VEZF1, VKORC1, VMA12, VPS13B, VPS41, VPS72, VTA1, WASF2, WASHC5, WDR73, WFS1, WIPI1, WNK1, YTHDF2, YWHAZ, ZBED5, ZC3H13, ZC3H7A, ZFAND5, ZFR, ZFYVE27, ZMAT2, ZMPSTE24, ZNF134, ZNF3, ZNF512, ZNF593, ZNF638, ZNF7, ZNF706, ZNG1E, ZNHIT1, ZNHIT3, ZYX

Column: 13059_2021_Article_2301.nxml--Gene
Caption: After running the PulSA method [63] in flow cytometry, HEK-**1**  Primers used in real-time PCRβ-ActinEIF4ENSA2KXD1CHMP5EXOSC1ADRM1IDH3B
Genes (7): ADRM1, CHMP5, EIF4E, EXOSC1, IDH3B, KXD1, NSA2
